Paper: PMC8003709
Source: Rummagene, which extracts columns of genes from supplementary tables. Genes are given as human symbols even where the study used another organism, and not in the table's order.

Column: molecules-26-01742.nxml--Peak_No
Caption: (TSN). The retention time and MS2 fragment ions of 13 constituents are listed in **Table 1**  Retention time (tR) and MS2 fragment ions of thirteen components identified in JLZSC1C2C3C4C5C6C7C8C9C10C11C12C13
Genes (9): C12orf57, C3, C2, C4A, SUPT20H, C6, C7, C9, C5
